Source: Rummagene, which extracts columns of genes from supplementary tables. Genes are given as human symbols even where the study used another organism, and not in the table's order.

Genes (805): ABCA6, ABCA8, ABCA9, ABHD17C, ABLIM1, ABLIM3, ACAA2, ACACB, ACADS, ACAT1, ACO2, ACOT4, ACOX2, ACSL1, ACSS2, ACTB, ACTN1, ACYP2, ADAM19, ADGRF5, ADGRG1, ADGRL2, ADH1A, ADHFE1, ADIPOR2, ADRB2, AEN, AGL, AGPAT2, AGPAT4, AGTR1, AIF1L, AK3, AKR1C2, AKR1C3, AKR1C4, ALDH18A1, ALDH1A1, ALDH2, ALDH3A2, ALDH4A1, ALDH6A1, ALDOC, ALPL, ANGPT1, ANGPTL4, ANKRD13A, ANKRD20A1, ANKRD29, ANKRD35, ANKRD46, ANKRD50, ANKRD9, ANO4, ANPEP, ANXA3, AOC3, AOX1, AP3B1, APBB1IP, APCDD1L, APOBEC3F, APOD, APPL2, ARFGAP1, ARHGEF6, ARL4C, ARMCX2, ASS1, ATF3, ATL1, ATOH8, ATOX1, ATP23, ATP5PF, ATP6V0E2, ATP8B4, ATP9A, ATPAF1, AUTS2, AVPI1, B4GALT7, BABAM2, BACE2, BAG3, BAIAP2L1, BAX, BCKDHA, BCL2, BCL2L13, BCL6, BGN, BIN1, BLCAP, BLVRB, BMP6, BNC2, BRSK1, BST2, BTG2, C1QTNF5, C1S, C2CD4B, CALM1, CALR, CALU, CAMK2N1, CAP2, CAPZB, CASQ2, CAT, CAV1, CAV2, CAVIN2, CAVIN3, CBX7, CCDC3, CCL8, CCN2, CCND2, CCNDBP1, CD248, CD300LG, CD320, CD34, CD36, CD46, CD99, CDC42EP4, CDC42EP5, CDH2, CDH5, CDK2AP1, CDK4, CDK6, CDKN2C, CDO1, CDR2L, CEBPA, CEBPB, CEMIP2, CERCAM, CERS5, CFD, CFL1, CFLAR, CHCHD10, CHN1, CHPF2, CHST10, CHST15, CHST6, CHSY1, CHSY3, CIPC, CITED2, CKB, CKMT2, CLDN5, CLDND2, CLEC11A, CLEC2A, CLEC3B, CLIP3, CLSTN1, CLYBL, CNBP, CNN2, CNN3, CNPY2, CNPY4, COL16A1, COL1A1, COL27A1, COL6A3, COL7A1, COL8A2, COL9A2, COLGALT1, COMP, COPA, COPB2, COPG1, COQ8A, CORIN, COX17, COX5B, COX7A1, CPXM1, CPZ, CRELD2, CRYAB, CS, CTSA, CTSB, CTXN1, CUTC, CX3CL1, CXCL12, CYB5A, CYB5R1, DACT3, DBN1, DBNDD2, DCHS1, DDOST, DHCR24, DIO2, DLD, DLG4, DNAJA4, DNAJB1, DNM1, DPYSL4, DRD4, DTX3, DUSP22, DUSP3, EBF1, EBF3, ECH1, ECHDC2, ECHS1, ECI1, EFEMP2, EGFLAM, EIF1, EIF4E2, EIF4E3, EMC3, EMILIN2, EML4, EMP3, ENC1, ENO1, ENO2, ENPP2, ENPP4, EPAS1, EPHX1, EPHX2, EPSTI1, ETFB, ETFDH, ETFRF1, ETS2, ETV6, EVA1A, EVC, EVL, EXTL2, F2RL1, FABP4, FAH, FAM107A, FAM110D, FAM13A, FAM162B, FAP, FAT1, FBLN1, FDFT1, FEZ2, FGL2, FHL1, FKBP11, FKBP5, FLOT2, FMO2, FNDC1, FNDC3B, FOXF2, FOXN2, FOXO4, FSTL1, FSTL3, FYCO1, FZD2, FZD4, GABARAPL1, GAL3ST4, GALNS, GALNT5, GAS1, GATB, GBE1, GBP4, GFOD1, GHR, GLG1, GLI3, GLIPR1, GLIPR2, GLRX, GLT8D1, GMPPA, GOLGA3, GORASP2, GPAM, GPC3, GPD1L, GPIHBP1, GPSM1, GPT2, GPX3, GPX4, GPX8, GREM1, GSN, GYG2, H1-2, H2AJ, HACL1, HADH, HADHB, HAGH, HBA1, HBA2, HBB, HBEGF, HCFC1R1, HEBP2, HEPH, HIBADH, HINT2, HIPK2, HK2, HOOK2, HOXB5, HS3ST3A1, HSD17B8, HSDL2, HSPA1A, HSPA1B, HSPB2, HSPB6, HSPB7, HSPB8, ICAM2, ID1, ID3, IFI6, IGFBP4, IGSF3, IMMP2L, INMT, IRS2, IRX3, IRX6, ISLR, ISM1, ISOC1, ITGA10, ITGA11, ITGA5, ITGAV, ITGB5, ITGBL1, ITM2A, ITM2C, ITPK1, JAM3, JUN, JUNB, KANK1, KAT2B, KBTBD11, KCNMA1, KCNMB4, KCTD10, KDELR1, KDELR2, KDELR3, KDM5B, KIAA1671, KIF22, KIFAP3, KLF11, KLF4, KLF9, KLHDC8B, KLK4, KTN1, LACTB2, LAMB1, LASP1, LAYN, LDHB, LEF1, LEP, LHFPL2, LIFR, LIMCH1, LIMS2, LLGL1, LMCD1, LMF2, LOX, LPAR1, LPIN1, LPL, LRFN3, LRP5, LRRC15, LRRC17, LRRC32, LRRN1, LRRN3, LSAMP, LUM, MACROH2A2, MAFB, MAGED1, MAMDC2, MAN1B1, MAN2A1, MANF, MAOA, MAP1A, MAP3K20, MAP3K5, MAPRE3, MARCKS, MARCKSL1, MC1R, MCCC1, MDH1, MDK, ME1, MEF2C, MEGF6, MESP1, MFAP2, MFAP4, MGLL, MGST1, MGST2, MIF, MINAR1, MIOS, MKNK2, MMP11, MMP14, MMP2, MMP23B, MN1, MOAP1, MOCS1, MOXD1, MPC1, MPZL1, MRC2, MRGPRF, MRPL46, MT1A, MT1G, MT2A, MTARC2, MTHFD1L, MTMR11, MTSS1, MXRA5, MYC, MYH10, MYLIP, MYO10, MYO1D, MYO5C, MYO9B, MYOF, MYOM1, NAGK, NAP1L3, NAT14, NBL1, NCOR2, NCS1, NDRG2, NDUFA10, NDUFA12, NDUFA7, NDUFB9, NDUFS7, NFE2L1, NFIA, NFIB, NFU1, NIBAN2, NKD1, NKD2, NKX3-2, NLGN2, NMB, NMRAL1, NMT2, NOL3, NOSTRIN, NOX4, NPTX2, NQO1, NR1H3, NR3C2, NT5DC2, NTF3, NTM, NUAK1, NUDT11, NUDT14, NUDT7, NXN, OGN, OLFML2B, OLFML3, OPTN, OSBPL1A, OSTC, P2RX6, P3H1, P3H3, P4HA1, P4HA2, P4HB, PALLD, PALMD, PAM, PAPPA, PAPSS2, PARM1, PC, PCOLCE, PCOLCE2, PCSK5, PCYOX1, PDE7B, PDE8B, PDGFRL, PDHA1, PDHX, PDIA5, PDK4, PDPN, PDZD2, PECR, PEX11A, PEX19, PFKFB3, PFKFB4, PGM5, PHETA2, PHYH, PI16, PIK3R2, PINK1, PIR, PLA2G4C, PLAAT3, PLAUR, PLEKHG4, PLIN2, PLIN3, PLIN4, PLOD1, PLOD3, PLPP4, PLPPR2, PLSCR4, PLXDC2, PLXNA3, PMEPA1, PNPLA2, PNPLA7, POFUT2, POGLUT3, POSTN, POTEF, PPA1, PPARG, PPIC, PPL, PPP1R14A, PPP1R14B, PPP1R16A, PPP1R18, PPP2R5A, PRDX3, PRDX4, PRICKLE1, PRRC1, PRRX1, PRRX2, PRSS23, PTGFRN, PTK7, PTPRD, PYCR1, QPCT, QSOX1, RAB11FIP5, RAB23, RAB31, RAB34, RAB7B, RABAC1, RAI14, RALA, RASD1, RBP7, RCN1, RCN3, RDH5, RERE, RERGL, RETSAT, RFTN1, RFTN2, RGS5, RHOB, RHOU, RIN2, RNF144A, ROR2, RPN2, RPUSD4, RRAGD, RRBP1, RTN3, RUNX1, S100A11, SAA1, SALL4, SAP18, SATB2, SCARA5, SCARB1, SCARF2, SCG2, SCN4B, SDC1, SDHB, SEC13, SEC24D, SEC31A, SEC61A1, SEC61B, SELENBP1, SELENOM, SELENOP, SERPINH1, SETDB1, SFRP2, SFRP4, SH3BGRL2, SH3PXD2A, SH3PXD2B, SHISAL1, SHMT1, SLC16A3, SLC22A17, SLC24A3, SLC25A25, SLC25A4, SLC29A1, SLC2A10, SLC30A7, SLC31A2, SLC35B2, SLC44A1, SLC52A2, SLC7A8, SMO, SNAI2, SNAP25, SNTA1, SOCS1, SOD2, SORCS2, SORT1, SOX4, SPATA18, SPATS2L, SPON2, SPR, SPRY1, SPRY2, SPTBN1, SRGAP3, SRPRB, SRPX2, SSR1, SSR4, STAT2, STAT5A, STAT5B, STBD1, STK32B, STK36, STK40, STMN3, STN1, STRADB, STT3A, SUCLA2, SUCLG1, SULF2, SUN1, SURF4, SYNM, TACC2, TCEAL3, TCEAL9, TCF12, TCF3, TCF4, TECR, TEK, TENT5A, TFRC, TGDS, TGFB1I1, TGFB3, TGFBI, TGFBR3, THBS3, THRA, THY1, TICAM2, TIMP1, TIMP2, TIMP4, TIPARP, TLCD3A, TLE1, TM7SF2, TMBIM1, TMED3, TMED5, TMED9, TMEM119, TMEM132A, TMEM140, TMEM170B, TMEM200A, TMEM214, TMEM62, TMEM98, TMSB10, TMT1A, TNFAIP6, TNFSF10, TNIP1, TNS1, TOB1, TOMM22, TPD52L1, TPM4, TPST1, TRAM2, TRIB1, TRIM2, TRIM24, TRIP6, TRO, TSC22D3, TSHZ3, TSPAN13, TSPAN5, TSPAN7, TSPAN8, TST, TTC3, TTYH3, TUBA1A, TUBA1C, TUBA4A, TUBB, TUBB2B, TUBB3, TUBB4B, TWSG1, TXLNA, TXNIP, UCP2, UGDH, UGP2, UQCRFS1, USP24, VASH1, VASH2, VASN, VGLL4, VIPR1, VMP1, WARS1, WDR26, YBX3, YIF1A, ZBTB16, ZCCHC14, ZDHHC9, ZNF219, ZNF503, ZNF593, ZNF668, ZNF827, ZNF91
Column: 41388_2020_1382_MOESM2_ESM.xls-Table_S1-Genes_upregulated_in_Desmoid_tumors
Caption: Table S1 Dysregulated genes in desmoid tumors compared to normal tissue samples

Genes (810): ABCA6, ABCA8, ABCA9, ABHD17C, ABLIM1, ABLIM3, ACAA2, ACACB, ACADS, ACAT1, ACO2, ACOT4, ACOX2, ACSL1, ACSS2, ACTB, ACTN1, ACYP2, ADAM19, ADGRE5, ADGRF5, ADGRG1, ADGRL2, ADH1A, ADHFE1, ADIPOR2, ADRB2, AEN, AGL, AGPAT2, AGPAT4, AGTR1, AIF1L, AK3, AK4, AKR1C3, AKR1C4, ALDH18A1, ALDH1A1, ALDH2, ALDH3A2, ALDH4A1, ALDH6A1, ALDOC, ALPL, ANGPT1, ANGPTL4, ANKRD13A, ANKRD29, ANKRD35, ANKRD46, ANKRD50, ANKRD9, ANO4, ANPEP, ANXA3, AOC3, AOX1, AP3B1, APBB1IP, APCDD1L, APOBEC3F, APOD, APPL2, ARFGAP1, ARHGEF6, ARL4C, ARMCX2, ASS1, ATF3, ATL1, ATOH8, ATOX1, ATP23, ATP5PF, ATP6V0E2, ATP8B4, ATP9A, ATPAF1, AUTS2, AVPI1, B4GALT7, BABAM2, BACE2, BAG3, BAIAP2L1, BAX, BCKDHA, BCL2, BCL2L13, BCL6, BGN, BICC1, BIN1, BLCAP, BLVRB, BMP6, BNC2, BRSK1, BST2, BTG2, C1QTNF5, C1S, C2CD4B, CALR, CALU, CAMK1D, CAMK2N1, CAP2, CAPZB, CASQ2, CAT, CAV1, CAV2, CAVIN2, CAVIN3, CBX7, CCDC3, CCL8, CCN2, CCND2, CCNDBP1, CD248, CD300LG, CD320, CD34, CD36, CD46, CD99, CDC42EP4, CDC42EP5, CDH2, CDH5, CDK2AP1, CDK4, CDK6, CDKN2C, CDO1, CDR2L, CEBPA, CEBPB, CEMIP2, CERCAM, CERS5, CFD, CFL1, CFLAR, CHCHD10, CHN1, CHPF2, CHST10, CHST15, CHST6, CHSY1, CHSY3, CIPC, CITED2, CKB, CKMT2, CLDN5, CLDND2, CLEC11A, CLEC2A, CLEC3B, CLIP3, CLSTN1, CLYBL, CNBP, CNN2, CNN3, CNPY2, CNPY4, COL16A1, COL1A1, COL27A1, COL6A3, COL7A1, COL8A2, COL9A2, COLGALT1, COMP, COPA, COPB2, COPG1, COQ8A, CORIN, COX17, COX5B, COX7A1, CPXM1, CPZ, CRELD2, CRYAB, CS, CTSA, CTSB, CTXN1, CUTC, CX3CL1, CXCL12, CYB5A, CYB5R1, DACT3, DBN1, DBNDD2, DCHS1, DDOST, DHCR24, DIO2, DLD, DLG4, DNAJA4, DNAJB1, DNM1, DPYSL4, DRD4, DTX3, DUSP22, DUSP3, EBF1, EBF3, ECH1, ECHDC2, ECHS1, ECI1, EFEMP2, EGFLAM, EIF1, EIF4E2, EIF4E3, EMC3, EMILIN2, EML4, EMP3, ENC1, ENO1, ENO2, ENPP2, ENPP4, ENTREP2, EPAS1, EPHX1, EPHX2, EPSTI1, ETFB, ETFDH, ETFRF1, ETS2, ETV6, EVA1A, EVC, EVL, EXTL2, F2RL1, FABP4, FAH, FAM107A, FAM110D, FAM13A, FAM162B, FAP, FAT1, FBLN1, FDFT1, FEZ2, FGL2, FHL1, FKBP11, FKBP5, FLOT2, FMO2, FNDC1, FNDC3B, FOXF2, FOXN2, FOXO4, FSTL1, FSTL3, FYCO1, FZD2, FZD4, GABARAPL1, GAL3ST4, GALNS, GALNT5, GAS1, GATB, GBE1, GBP4, GFOD1, GHR, GLG1, GLI3, GLIPR1, GLIPR2, GLRX, GLT8D1, GMPPA, GOLGA3, GORASP2, GPAM, GPC3, GPC6, GPD1L, GPIHBP1, GPSM1, GPT2, GPX3, GPX4, GPX8, GREM1, GSN, GYG2, H1-2, H2AJ, HACL1, HADH, HADHB, HAGH, HBB, HBEGF, HCFC1R1, HEBP2, HEPH, HIBADH, HINT2, HIPK2, HK2, HOOK2, HOXB5, HS3ST3A1, HSD17B8, HSDL2, HSPB2, HSPB6, HSPB7, HSPB8, ICAM2, ID3, IFI6, IGFBP4, IGSF3, IL6ST, IMMP2L, INMT, IRS2, IRX3, IRX6, ISLR, ISM1, ISOC1, ITGA10, ITGA11, ITGA5, ITGAV, ITGB5, ITGBL1, ITM2A, ITM2C, ITPK1, JAM3, JUN, JUNB, KANK1, KAT2B, KBTBD11, KCNMA1, KCNMB4, KCTD10, KDELR1, KDELR2, KDELR3, KDM5B, KIAA1671, KIF22, KIFAP3, KLF11, KLF4, KLF9, KLHDC8B, KLK4, KTN1, LACTB2, LAMB1, LASP1, LAYN, LDHB, LEF1, LEP, LHFPL2, LIFR, LIMCH1, LIMS2, LLGL1, LMCD1, LMF2, LOX, LPAR1, LPIN1, LPL, LRFN3, LRP5, LRRC15, LRRC17, LRRC32, LRRN1, LRRN3, LSAMP, LUM, MACROH2A2, MAFB, MAGED1, MAMDC2, MAN1B1, MAN2A1, MANF, MAOA, MAP1A, MAP3K20, MAP3K5, MAPRE3, MARCKS, MARCKSL1, MC1R, MCCC1, MDH1, MDK, ME1, MEF2C, MEGF6, MESP1, MFAP2, MFAP4, MGAT5, MGLL, MGST1, MGST2, MIF, MINAR1, MIOS, MKNK2, MMP11, MMP14, MMP16, MMP2, MMP23B, MN1, MOAP1, MOCS1, MOXD1, MPC1, MPZL1, MRC2, MRGPRF, MRPL46, MT1A, MT1G, MT2A, MTHFD1L, MTMR11, MTSS1, MXRA5, MYC, MYH10, MYLIP, MYO10, MYO1D, MYO5C, MYO9B, MYOF, MYOM1, NAGK, NAP1L3, NAT14, NCOR2, NCS1, NDRG2, NDUFA10, NDUFA12, NDUFA7, NDUFB9, NDUFS7, NFE2L1, NFIA, NFIB, NFU1, NIBAN2, NKD1, NKD2, NKX3-2, NLGN2, NMB, NMRAL1, NMT2, NOL3, NOSTRIN, NOX4, NPTX2, NQO1, NR1H3, NR3C2, NREP, NRG1, NT5DC2, NTF3, NTM, NUAK1, NUDT11, NUDT14, NUDT7, NXN, OGN, OLFML2B, OLFML3, OPTN, OSBPL1A, OSTC, P2RX6, P3H1, P3H3, P4HA1, P4HA2, P4HB, PALLD, PALMD, PAM, PAPPA, PAPSS2, PARM1, PC, PCOLCE, PCOLCE2, PCSK5, PCYOX1, PDE7B, PDE8B, PDGFRL, PDHA1, PDHX, PDIA5, PDK3, PDK4, PDPN, PDZD2, PECR, PEX11A, PEX19, PFKFB3, PFKFB4, PGM5, PHETA2, PHYH, PI16, PIK3R2, PINK1, PIR, PLA2G4C, PLAAT3, PLAUR, PLEKHG4, PLIN2, PLIN3, PLIN4, PLOD1, PLOD3, PLPP4, PLPPR2, PLSCR4, PLXDC2, PLXNA3, PMEPA1, PNPLA2, PNPLA7, POFUT2, POGLUT3, POSTN, PPA1, PPARG, PPIC, PPL, PPM1L, PPP1R14A, PPP1R14B, PPP1R16A, PPP1R18, PPP2R5A, PRDX3, PRDX4, PRICKLE1, PRRC1, PRRX1, PRRX2, PRSS23, PTGFRN, PTK7, PTPRD, PYCR1, QPCT, QSOX1, RAB11FIP5, RAB23, RAB31, RAB34, RAB7B, RABAC1, RAI14, RALA, RASD1, RBP7, RCN1, RCN3, RDH5, RERE, RERGL, RETSAT, RFTN1, RFTN2, RGS5, RHOB, RHOU, RIN2, RNF125, RNF144A, ROR2, RPN2, RPUSD4, RRAGD, RRBP1, RTN3, RUNX1, S100A11, SAA1, SALL4, SAP18, SARNP, SATB2, SCARA5, SCARB1, SCARF2, SCG2, SCN4B, SDC1, SDHB, SEC13, SEC24D, SEC31A, SEC61A1, SEC61B, SELENBP1, SELENOM, SELENOP, SERPINH1, SETDB1, SFRP2, SFRP4, SH3BGRL2, SH3PXD2A, SH3PXD2B, SHISAL1, SHMT1, SLC16A3, SLC22A17, SLC24A3, SLC25A25, SLC25A4, SLC29A1, SLC2A10, SLC30A7, SLC31A2, SLC35B2, SLC44A1, SLC52A2, SLC7A8, SLC9A1, SMO, SNAI2, SNAP25, SNTA1, SOCS1, SOD2, SORCS2, SORT1, SOX4, SPATA18, SPATS2L, SPON2, SPR, SPRY1, SPRY2, SPTBN1, SRGAP3, SRPRB, SRPX2, SSR1, SSR4, STAT2, STAT5A, STAT5B, STBD1, STK32B, STK36, STK40, STMN3, STN1, STRADB, STT3A, SUCLA2, SUCLG1, SULF2, SUN1, SURF4, SYNM, TACC2, TCEAL3, TCEAL9, TCF12, TCF3, TCF4, TECR, TEK, TENT5A, TFRC, TGDS, TGFB1I1, TGFB3, TGFBI, TGFBR3, THBS3, THRA, THY1, TICAM2, TIMP1, TIMP2, TIMP4, TIPARP, TLCD3A, TLE1, TM7SF2, TMBIM1, TMED3, TMED5, TMED9, TMEM119, TMEM132A, TMEM140, TMEM170B, TMEM200A, TMEM214, TMEM62, TMEM98, TMT1A, TNFAIP6, TNFSF10, TNIP1, TNS1, TOB1, TOMM22, TPD52L1, TPM4, TPST1, TRAM2, TRIB1, TRIM2, TRIM24, TRIP6, TRO, TSC22D3, TSHZ3, TSPAN13, TSPAN5, TSPAN7, TSPAN8, TST, TTC3, TTYH3, TUBA1A, TUBA1C, TUBA4A, TUBB, TUBB2B, TUBB3, TUBB4B, TWSG1, TXLNA, TXNIP, UCP2, UGDH, UGP2, UQCRFS1, USP24, VASH1, VASH2, VASN, VGLL4, VIPR1, VMP1, WARS1, WDR26, YBX3, YIF1A, ZBTB16, ZCCHC14, ZDHHC9, ZMAT3, ZNF219, ZNF503, ZNF593, ZNF668, ZNF827, ZNF91
Column: 41388_2020_1382_MOESM2_ESM.xls-Table_S1-Unnamed_1
Caption: Table S1 Dysregulated genes in desmoid tumors compared to normal tissue samples

Genes (201): ABCC4, ACCS, ACOT13, ALCAM, ALDH1L2, AMT, ANXA2, AP3S1, ARCN1, ARF4, ARHGAP1, ARL17A, ARL2BP, ATP6V0E2, ATP6V1A, ATXN1, BABAM2, BAIAP2L1, BCAT1, BCL11A, BMP4, BNC2, BNIP3, BNIP3L, C1QB, CACNA2D3, CALU, CAMK2N1, CASQ2, CBX6, CCN5, CCND1, CD248, CD99, CDKN1C, CGNL1, CHD8, CHSY3, CNTN1, CNTN3, COL12A1, COL6A2, COLEC12, COPB2, CPT1C, CRABP1, CRABP2, CYP4V2, DCBLD2, DENND4B, DGKA, DSC2, DSG2, DVL3, DYM, ELN, EML3, EML4, ENO3, ENTPD3, EVA1A, F2RL2, FABP5, FAM107B, FAP, FNDC3B, FSTL1, FTO, GJA1, GJB2, GLIPR1, GLT8D2, GNG7, GOLGA8A, GOLGA8B, GOLT1B, GPR180, GREM1, GREM2, GSDMD, HBA1, HBA2, HBB, HEYL, HIPK2, ID1, IGFBP3, IL11RA, IRS1, ISLR, ITGAV, ITGB1, ITM2B, KDELR2, KDELR3, LDHA, LGMN, LOX, LRP11, LRRC17, LTBP4, MAFB, MARCKS, MAST3, MFAP5, MGST3, MORF4L2, MOXD1, MRPL3, MYOF, NAV1, NDFIP2, NDUFB5, NGF, NR2F1, NSMF, NT5DC2, OAT, OLFML1, OSTC, P3H2, P4HA1, P4HA2, PAMR1, PARM1, PARP12, PARVA, PCSK5, PDIA5, PGM3, PIGK, PILRB, PLA2G4B, PLAUR, PLEKHA4, PLOD2, PLPP4, POSTN, PPFIBP2, PPP1R14B, PRAG1, PRRC1, PSME2, PTPRD, PXDN, PYGL, RAB5A, RALB, RBM14, RNF150, RPS26, RPS27L, RUNX2, RUNX3, S100A10, S100A16, SCD, SCX, SDCBP, SEC24D, SEMA3A, SERP1, SETBP1, SFMBT2, SH3GLB1, SH3PXD2B, SIPA1, SIX4, SLC12A9, SLC15A3, SLC24A3, SLC2A10, SLC35B3, SLC9D1, SMYD3, SNCAIP, SOCS1, SOX4, SPOCD1, STAMBPL1, STAT1, SVEP1, SVIL, SYNC, SYNDIG1, SYTL2, TAF15, TAX1BP3, TM4SF1, TMED2, TNFSF4, TPM1, TPM4, TSHZ2, TXNDC5, UCHL1, VASH2, VEPH1, VSNL1, XYLT1, ZFHX4
Column: 41388_2020_1382_MOESM3_ESM.xlsx-Sheet1-Upregulated_genes_in_T41A
Caption: with IPA analysis, showed that apoptotic genes are differentially expressed in S45F mutation (Table **S2**)  Table S2 Dysregulated genes in S45F-mutated desmoid tumors compared to T41A-mutated desmoid tumors

Genes (192): ABCC4, ACCS, ACOT13, ALCAM, ALDH1L2, AMT, ANXA2, AP3S1, ARCN1, ARF4, ARHGAP1, ARL2BP, ATP6V0E2, ATP6V1A, ATXN1, BABAM2, BAIAP2L1, BCAT1, BCL11A, BMP4, BNC2, BNIP3, BNIP3L, C1QB, CALU, CAMK2N1, CASQ2, CBX6, CCN5, CCND1, CD248, CD99, CDKN1C, CGNL1, CHD8, CHSY3, CNTN1, CNTN3, COL12A1, COL6A2, COLEC12, COPB2, CPT1C, CRABP1, CRABP2, CYP4V2, DCBLD2, DENND4B, DGKA, DSC2, DSG2, DVL3, DYM, ELN, EML3, EML4, ENO3, ENTPD3, EVA1A, F2RL2, FABP5, FAM107B, FAP, FNDC3B, FSTL1, FTO, GJA1, GJB2, GLIPR1, GLT8D2, GNG7, GOLT1B, GPR180, GREM1, GREM2, GSDMD, HEYL, HIPK2, IGFBP3, IL11RA, IRS1, ISLR, ITGAV, ITGB1, ITM2B, KDELR2, KDELR3, LDHA, LGMN, LOX, LRP11, LRRC17, LTBP4, MAFB, MARCKS, MAST3, MFAP5, MGST3, MORF4L2, MOXD1, MRPL3, MYOF, NAV1, NDFIP2, NDUFB5, NGF, NR2F1, NSMF, NT5DC2, OAT, OLFML1, OSTC, P3H2, P4HA1, P4HA2, PAMR1, PARM1, PARP12, PARVA, PCSK5, PDIA5, PGM3, PIGK, PILRB, PLA2G4B, PLAUR, PLEKHA4, PLOD2, PLPP4, POSTN, PPFIBP2, PPP1R14B, PRAG1, PRRC1, PSME2, PTPRD, PXDN, PYGL, RAB5A, RALB, RBM14, RNF150, RPS26, RPS27L, RUNX2, RUNX3, S100A10, S100A16, SCD, SCX, SDCBP, SEC24D, SEMA3A, SERP1, SETBP1, SFMBT2, SH3GLB1, SH3PXD2B, SIPA1, SIX4, SLC12A9, SLC15A3, SLC24A3, SLC2A10, SLC35B3, SLC9D1, SMYD3, SNCAIP, SOCS1, SOX4, SPOCD1, STAMBPL1, STAT1, SVIL, SYNC, SYNDIG1, SYTL2, TAF15, TAX1BP3, TM4SF1, TMED2, TNFSF4, TPM1, TPM4, TSHZ2, TXNDC5, UCHL1, VASH2, VEPH1, VSNL1, XYLT1, ZFHX4
Column: 41388_2020_1382_MOESM3_ESM.xlsx-Sheet1-Unnamed_3

Paper: PMC7441052
